Paper: PMC6189170
Gene lists read by software from the paper's tables and supplementary files (Rummagene). Names were converted to human gene symbols, whatever the organism studied; row order is not kept.

Column: 41467_2018_Article_6149.nxml--Unnamed_1
Caption: expression associations with the previous GWAS results for individual SNPs in these loci (Table **2**)  Comparison of TWAS genes and GWAS lead SNPs in shared lociGeneHLA-DOBSKIV2LHLA-DRB5HERC2CDK10FANCAFAM83C
Genes (23): AHR, ASIP, BNC2, BUD13, CADM1, CNTLN, DEF8, FOXP1, HLA-DQA1, HLA-DQB1, IRF4, MC1R, OCA2, RALY, SEC16A, SLC45A2, SPATA33, SPIRE2, SRC, ST3GAL1, TP63, TPRG1, TYR
